Gene lists read by software from the paper's tables and supplementary files (Rummagene). Names were converted to human gene symbols, whatever the organism studied; row order is not kept.

Genes (569): NFIL3 MDM4 KDELR1 MARCKS PRELP FGFR1 APCDD1 MYOCD LITAF CST3 CRYAB PRLR ZEB2 RARRES2 DAB2 ARPC1B RPS9 EFEMP1 MFAP5 LMOD1 EVA1B MAPK14 FNTA SPON2 LGALS3BP PDGFD PWWP3B IL6ST MT-ND4 ZFP36L1 GAS1 COPZ2 TPBG RPRM PAWR MFAP4 SERF2 SPEG LAMA2 GNG12 CLIC1 GPNMB LAMP2 HSPE1 MRPS24 SYNE1 SPARC PPIB DCN RPS18 REXO2 CDC42EP3 RPL31 CLEC11A CCL2 AKAP12 SDC2 CORO1C GGT5 FUS LPAR1 ECM1 CD59 SNCA RPL19 EDIL3 GADD45B PDE8B DYNLL1 RNF144A MT-ND2 MMP11 CSKMT CCDC71L FOSL2 STC1 TPM1 HTRA1 ABCA6 MATN2 NID1 CEBPB CD302 MT1A COX7A1 FAM20A CRIP1 IL1R1 FABP5 PODN SYNPO2 SPINT2 OLFML2A SCPEP1 TNXB NBL1 WT1 LRIG1 COL6A2 LIMA1 KIF5B COMT HEXIM1 SEPTIN11 KRT17 CXCL8 SVEP1 OAF CKB POLR2J3 FXYD1 LAMC1 TIA1 GYPC OLFML3 THY1 PLPP3 TCIM SPTBN1 SOD3 DEPP1 RPL7A COL15A1 FBN1 BNC2 FRZB VASN SCX PCP4 SECTM1 CD9 FLRT2 TCEAL2 PSD3 NRP2 BAG3 SEMA4A RBPJ TNFAIP3 EFEMP2 CTNNB1 TSPYL2 CCBE1 FBLN2 ADAMTS1 TMOD1 CD34 THBS1 S100A6 ZFHX4 RPL11 ACTG2 ZDHHC14 FBLN1 FOS EEF1B2 TXNIP FHL2 EMP3 APOD RPS23 APP IGFBP7 SPON1 IER2 KRT13 DDAH2 ZC3HAV1 COL18A1 CYB5R3 GBP1 RBMS1 PMP22 PCOLCE2 PNISR SRSF7 ACP5 KDM7A FILIP1L SLC5A3 PGM2L1 SLC30A1 SLC3A2 CAVIN3 SERTM2 GPX8 PMEPA1 VKORC1 LY6E PRSS23 ECRG4 BAG2 RORB LENG8 PLEKHH2 SOX4 RRAS PCSK7 CHCHD10 MAP3K20 BRI3 CPQ SPRY1 BASP1 ADM BTG1 PIK3R1 HLA-DRA CALD1 ITGB5 CCDC80 DNAJA1 PTPRF THBS2 IFI27L2 CTSK SLC18A2 CXCL12 PLTP FKBP9 KCNK6 RGCC CUX1 LONRF2 ATP1B1 GREM1 ABL2 AP1S2 TMEM176A DDX17 TSC22D1 C7 CTHRC1 SMAD7 TMSB10 ACTN4 MYLK CA12 VEGFA CAV1 OGA CDON LMO3 B4GALT1 PTGS2 CHD3 GTF2I OLFML1 PHLDA2 S100A9 DENND2B MYC FXYD5 CD55 PLAUR CYBA CNN1 CTPS1 PDLIM1 TXN SLFN5 EYA4 RIC3 FRMD6 TAGLN IGFBP5 PNRC1 SLIT3 ZEB1 SLC2A3 PAMR1 TNFRSF12A TCEAL3 HGF MAF GOLGA8B ABI3BP VAV3 RHOB IRS1 HSD17B6 RERE FGFR2 PAPSS2 MFGE8 MMP2 UAP1 PBX1 TBC1D1 TPM4 TCF4 ACTA2 ITM2B PPIC CD81 S100A11 ANXA5 VMP1 MCC LAMB2 PDLIM5 MYOF F2R CD99 GPM6B COL4A2 SYNE2 RND3 MITF CERCAM GLIPR1 APOE SERPINH1 VIM CRABP2 GLRX METRNL RPL23 MCL1 RPS29 FCGRT CD63 CLEC2B ZKSCAN1 CTBP2 GPX3 LTBP4 FAM53C C3 MEIS2 N4BP2L2 AEBP1 MT-CO2 TPM2 HCFC1R1 PPP1R12B MMP23B EMILIN1 MYH11 MT1G CD83 LRP1 MGST3 RBMS3 SEMA3C ANXA2 ERRFI1 GPRC5A DNAJB4 TBX3 PAPPA NME2 CIRBP SELENOW NFKBIA PDLIM7 CANX IGFBP6 CXCL3 RAMP2 CXCL2 JDP2 SERPINF1 PTGDS COL5A2 OSR2 PLOD2 GRN TMEM176B PDGFRB ELN CEBPD C1R S100A10 UFM1 RPS2 MT1E CXXC5 LMNA MYL9 CD47 PTGER2 DST PCYOX1 DBI ESR1 RAB23 TAGLN2 CRTAP OMD F10 AKR7A2 HES6 ADIRF EPB41L2 TGFBI CHI3L1 DUSP1 NET1 DIO2 NNMT ACVRL1 RAMP1 PLAC9 BHLHE41 GADD45G INTS6 PDGFRA DKK1 SLPI S100A13 LEFTY2 ADD3 SSPN INSR PDGFRL COL1A2 CDKN1A RERG PALLD CLU NOVA1 DES PXDC1 SMTN COL3A1 HNRNPH1 CFH PLA2G2A CTSB ID1 CCN2 EMX2 MT1X COLEC12 TEAD1 EMP2 FOXO3 EBF1 MEIS3 WDR1 DSTN MXRA5 EIF1 S100A4 HSP90AB1 PTN IFITM1 CXCL1 PLCE1 TRPC4 SLC37A3 PDLIM2 COL27A1 PHLDA1 CXCL14 ABCA8 ANXA1 DNAJB1 SCARA3 ALDH1A1 CTSD CD248 PCOLCE EGR1 GAS6 CSRP2 SERPINE2 PLXDC2 DPYSL2 S100A8 KRT19 DKK3 DPT COL1A1 KCNMA1 NUAK1 IFI27 MED13L NPC2 QSOX1 TENT5A ISLR PGM5 ANGPTL2 SECISBP2 ID3 CDH3 TIMP1 FLNA SQSTM1 EGFR PDPN MT2A EMP1 PSAP RCN3 LUM ZFP36 PI16 SFRP2 H3-3B CCN1 SVIL TSC22D3 GSTM5 CSRP1 ATP2B4 FSTL1 LGALS3 COL4A1 COL6A1 IRS2 COL6A3 IL6 STMN1 TFPI CFD SERPINE1 LTBP1 COL14A1 AHNAK GDF15 ACTN1 GSN TGM2 OGN CTSH TNFAIP2 C1S SH3PXD2A TNFAIP6 CSF3 SPARCL1 IGF1 SFRP1 ACTB CMYA5 RPL27A VCAN MEDAG SULF2 SARAF DLC1 GSTM3 MT-CO3 DPEP1 LPP RPL36AL CTXN1 NKTR CSTB CILP WNT16 ETS2 LSP1 JAZF1 ERN1 CCN5 GK5 SGK1 MT-ND5 ICAM1 TNFSF10 PLIN2 FTL MT-CO1 TMEM245 PSD
Column: 42003_2022_4142_MOESM5_ESM.xlsx-Supplementary_Data_3-Supplementary_Data_3_Gene_expression_differences_between_iCAF_and_myCAF_cells
Caption: CCN5, and top downregulated genes, such as LEFTY2, MT1X, CLU, MYH11, and RHOB (Fig. **3**)  Supplementary Data 3

Genes (185): INHBA SERPINF1 RASD1 COLEC12 COL15A1 RAMP1 DNAJB1 ABLIM1 HSPA8 HSPB6 COL18A1 S100A10 MGP ABCA8 FOSB VCAN CCN5 SPRY1 SAT1 IGFBP5 PLPP3 GOLGB1 PTGDS OGN COL1A1 APCDD1 COL14A1 LEFTY2 PLAC9 CXCL14 IGF1 CD81 AKAP12 CXCL8 H4C3 COL1A2 CKB PLTP HSP90AB1 EIF4A3 GAS1 GADD45G RARRES1 APOE C3 DNAJA1 MT2A IL32 TNFAIP3 CSRP2 BST2 PTMA CCL2 RRAD CST3 TUBA1A FOS UACA SYNE1 CLU TCF4 CXCL3 MT1X SLC18A2 PRSS23 G0S2 REL SCARA3 SERF2 REXO2 CACHD1 PCOLCE GAS6 BRD2 BTG2 KRT17 ICAM1 IER3 HSP90AA1 NUCLEOLIN NFKBIZ RGS5 TCEAL4 MAFB HLA-B TNXB MFAP5 LTBP1 MT-ND1 RGS16 PCSK1N COL3A1 ZBTB16 SSR4 TUBB4B TBX3 SULF1 CD9 PPP1R15A GPNMB PRLR SPARC MT1A PTCH1 PCOLCE2 ID1 S100A9 ANXA2 IL6 PRELP MICOS10 KDM6B SGIP1 EMP3 BNC2 CDH13 JUN BHLHE41 FBLN1 FXYD1 NR4A2 FHL1 COL6A2 MT1M CTSB CPED1 CCDC80 RHOB FBN1 SERPINE1 TIMP2 COL5A1 BASP1 DEPP1 UBE2S CFD CTNNB1 TNFAIP2 SOD3 FAM133B PGR CXCL1 LUM SULF2 NFKBIA S100A4 GEM RPS26 LEPR ANXA1 MT1E CACNA1D SCGB3A1 MATN2 PTGS2 ID3 POSTN PBX1 S100A2 NNMT JAZF1 SPARCL1 CAVIN3 WTAP NR4A1 NRP1 FHL2 MITF EGR3 PPP1CB EPB41L2 TCIM RABAC1 RAMP2 CXCL2 SNCA KRT19 CTSD HSPH1 COL8A1 GADD45B FCGRT SOD2 ACTB MMP11
Column: 42003_2022_4142_MOESM4_ESM.xlsx-Supplementary_Data_2-Supplementary_Data_2_Gene_expression_differences_between_tumor_and_NAT_fibroblasts
Caption: microenvironment (TME), including fibroblasts and smooth muscle cells (SMCs). We identified a total of **2**  Supplementary Data 2

Paper: PMC9649750
